Gene lists read by software from the paper's tables and supplementary files (Rummagene). Names were converted to human gene symbols, whatever the organism studied; row order is not kept.

Genes (38): ADAM23, ALDH1L2, BEX1, BMPR1B, CADM1, CELF2, CHL1, EPCAM, GABRB1, GEM, HHATL, HLA-DQA1, HTR2B, ISM1, ITPR2, L1CAM, MEGF10, MPPED2, OLIG1, OMG, PCDH20, PCSK1, PDLIM3, PLN, POSTN, PPM1K, PTGER4, RARRES2, RIMS2, ROPN1, SHC4, SLC3A1, SSX1, SSX4, SYNPR, TMEM255A, TNFRSF19, TPD52L1
Column: mv-v17-607.nxml--Unnamed_1
Caption: are known. Probeset identifiers and genomic locations of the listed genes are detailed in **Table 2**  Genes upregulated, down-regulated, or silenced in monosomy 3 tumorsGene symbolHTR2B—PLNRIMS2SSX1OLIG1SSX4PCSK1PTGER4BMPR1BCADM1HLA-DQA1RARRES2CUGBP2TNFRSF19FAM70APPM1KALDH1L2ITPR2C20orf82OMGADAM23GEMHHATLPOSTNSLC3A1ROPN1PCDH20TACSTD1MEGF10MPPED2TPD52L1PDLIM3SHC4BEX1SYNPRLOC100132881CHL1GABRB1L1CAM

Paper: PMC3049736
